Source: Rummagene, which extracts columns of genes from supplementary tables. Genes are given as human symbols even where the study used another organism, and not in the table's order.

Genes (7): FGF23, FGFR1, FGFR2, FGFR3, FGFR4, SLC34A1, SLC34A2
Column: fphys-11-00085.nxml--Genes
Caption: gene coding for NPt2a, and SLC34A2 (intestine; the gene coding for NPt2b). The sequences (**Table 2**)  Primer sequences for quantitative real-time PCR (experiment 2)FGF23FGFR1FGFR2FGFR3FGFR4KlothoSLC34A1SLC34A2β-actin

Paper: PMC7034339
